Paper: PMC13411163
Gene lists read by software from the paper's tables and supplementary files (Rummagene). Names were converted to human gene symbols, whatever the organism studied; row order is not kept.

Column: RA-OLF-D6RA04634G-s001.pdf-0-Page; RA-016-D6RA04634G-s001.pdf-0-Page
Genes (6): RPS13, RPS15, RPS16, RPS17, RPS18, RPS5
